Source: Rummagene, which extracts columns of genes from supplementary tables. Genes are given as human symbols even where the study used another organism, and not in the table's order.

Genes (8): AR, ATXN1, ATXN2, ATXN3, ATXN7, CACNA1A, DMPK, HTT
Column: 12859_2020_Article_3876.nxml--Gene
Caption: repeats in RepeatHMM-DB against prior knowledge extracted from existing literature, as shown in Table **2**  The normal repeat ranges for 13 genes estimated by RepeatHMM-DB, in comparison to normal/pathogenic repeat ranges based on prior knowledge from literatureATN1 or DRPLAHTTARATXN1ATXN2ATXN3CACNA1AATXN7FMR1, on the X-chrAFF2, on the X-chrFXN or X25DMPKATXN8 or SCA8

Paper: PMC7768641
